Paper: PMC8419521
Source: Rummagene, which extracts columns of genes from supplementary tables. Genes are given as human symbols even where the study used another organism, and not in the table's order.

Column: Data_Sheet_4.csv--Gene
Caption: Sixty-seven genes were significantly associated with the overall survival by univariate COX regression (see **Supplementary File 4**)  The results of univariate COX regression regarding overall survival on the discovery set  Click here for additional data file
Genes (67): ABCA1 ABCC4 AFDN ANXA9 ARHGEF6 BAIAP3 CACNA1D CADM1 CCDC88C CCL8 CD34 CDH3 CDH4 COL11A1 COL17A1 COL1A1 COL4A4 COL5A1 COL5A2 COL5A3 CSNK1E DDX3X DES DSC2 DSG2 DSG3 DST FRAT1 GJA4 GJB1 GJB3 GJB5 GJC1 GPC4 HILPDA INA ITGA6 ITGB4 KCNQ1 KPNA2 KRT36 KRT6A KRT6B KRT7 LAMA2 LAMA5 LAMB1 LAMB3 LAMC2 LMNB1 LMNB2 LRP6 PARVA PARVB PKP2 PLPP3 PTPN11 PVR PXN RAB5A RGS10 SFTPD SIRPA SKAP2 SPP1 STX1A THBS4

Column: fgene-12-702424.nxml--Gene
Caption: non-zero coefficients in the fitted LASSO COX regression models, as it is shown in **Table 2**  The prognostic ICAGs identified by using LASSO COX regressionARHGEF6SKAP2AFDNSPP1GJB3CDH4GJC1LAMB1
Genes (8): AFDN ARHGEF6 CDH4 GJB3 GJC1 LAMB1 SKAP2 SPP1

Column: Data_Sheet_3.csv--Gene
Caption: List of intercellular communication-associated genes included in the study  Click here for additional data file
Genes (426): ABCA1 ABCC4 ACP4 ACTB ACTG1 ACTN1 ADIPOQ AFDN AGER AIMP1 AKAP5 AKAP9 ANG ANK2 ANXA9 APOE APP ARHGEF6 ARL6 BAIAP3 BMP2 BMP4 CACNA1A CACNA1B CACNA1C CACNA1D CACNA2D1 CACNB2 CACNG5 CADM1 CADM2 CADM3 CAV1 CBLN1 CCDC88C CCL3 CCL5 CCL8 CCR1 CCR5 CD151 CD34 CD47 CDH1 CDH10 CDH11 CDH12 CDH13 CDH15 CDH17 CDH18 CDH2 CDH24 CDH3 CDH4 CDH5 CDH6 CDH7 CDH8 CDH9 CGAS CHAD CHRM2 CHRM3 CHRNA1 CHRNA2 CHRNA3 CHRNA4 CHRNA5 CHRNA7 CHRNA9 CHRNB1 CHRNB2 CHRNB4 CHRND CHRNE CLDN1 CLDN10 CLDN11 CLDN12 CLDN14 CLDN15 CLDN16 CLDN17 CLDN18 CLDN19 CLDN2 CLDN20 CLDN22 CLDN23 CLDN3 CLDN4 CLDN5 CLDN6 CLDN7 CLDN8 CLDN9 COL11A1 COL11A2 COL17A1 COL1A1 COL1A2 COL2A1 COL3A1 COL4A1 COL4A2 COL4A4 COL4A6 COL5A1 COL5A2 COL5A3 COL6A1 COL6A2 COL6A3 COL6A6 COMP CPE CRB3 CRH CSNK1E CTNNA1 CTNNB1 CTNND1 CXCL13 DAGLA DDX3X DES DIXDC1 DRD1 DRD2 DRD3 DRD4 DRD5 DSC1 DSC2 DSC3 DSG1 DSG2 DSG3 DSG4 DST DVL1 DVL2 DVL3 EDN1 EDN3 EREG F11R FAM3B FBLIM1 FERMT2 FLNA FLNC FN1 FRAT1 FYB1 FZD1 FZD10 FZD2 FZD3 FZD4 FZD5 FZD6 FZD7 FZD8 GHRH GJA1 GJA10 GJA3 GJA4 GJA5 GJA8 GJA9 GJB1 GJB2 GJB3 GJB4 GJB5 GJB6 GJB7 GJC1 GJC2 GJC3 GJD2 GJD3 GJD4 GLRA1 GLRA2 GLRA3 GLRB GPC4 GPNMB GRB2 GRID2 GRIK2 GRM7 GSK3B HCN4 HGF HILPDA HMGA2 IBSP IL1RAPL1 ILK INA INHBA IQSEC2 ITGA6 ITGB1 ITGB4 JUP KCNA5 KCNE5 KCNJ5 KCNQ1 KLF5 KLHL12 KPNA2 KRT1 KRT10 KRT12 KRT13 KRT14 KRT15 KRT16 KRT17 KRT18 KRT19 KRT2 KRT20 KRT23 KRT24 KRT25 KRT27 KRT28 KRT3 KRT31 KRT32 KRT33A KRT33B KRT34 KRT35 KRT36 KRT37 KRT38 KRT39 KRT4 KRT40 KRT5 KRT6A KRT6B KRT6C KRT7 KRT71 KRT72 KRT73 KRT74 KRT75 KRT76 KRT77 KRT78 KRT79 KRT8 KRT81 KRT82 KRT83 KRT84 KRT85 KRT86 KRT9 LAMA1 LAMA2 LAMA3 LAMA4 LAMA5 LAMB1 LAMB2 LAMB3 LAMB4 LAMC1 LAMC2 LAMC3 LEF1 LEP LIMS1 LIMS2 LMNA LMNB1 LMNB2 LRP5 LRP6 LRRK2 MAFA MYOC NDP NECTIN1 NECTIN2 NECTIN3 NECTIN4 NES NEUROD1 NIBAN2 NLGN1 NLGN4X NOS2 NPTX1 NPTX2 NPTXR NRG3 NXN P2RX2 P2RX3 P2RX4 P2RX7 PALS1 PARD3 PARD6A PARD6B PARD6G PARVA PARVB PATJ PCSK5 PDX1 PKD1 PKD2 PKP2 PLEC PLPP3 PNKD POMC PREPL PRKCI PRKN PRPH PTEN PTK2 PTK2B PTPN11 PTPN6 PTPRD PTPRN PVR PXN RAB1A RAB26 RAB5A RAC3 RAPSN RELN RGS10 ROR1 RSU1 SCN10A SCN1B SCN3B SCN4B SCN5A SCYL2 SDK1 SDK2 SERPINB3 SFRP1 SFTPA1 SFTPA2 SFTPD SHH SIRPA SIRPB1 SIRPG SKAP2 SLC30A8 SLC44A4 SLC6A5 SLURP2 SNAP23 SNAPIN SNCA SNCAIP SNX19 SPG11 SPP1 SRC STAB1 STAC3 STRN STX1A STX4 TBX3 TBX5 TCF7L2 TESK1 THBS1 THBS2 THBS3 THBS4 TM2D3 TNC TNN TNR TNXB TRPM4 TYROBP VASP VIM VPS18 VTN VWF WLS WNT1 WNT10A WNT10B WNT2 WNT2B WNT3 WNT3A WNT4 WNT5A WNT7A WNT7B WNT8A WNT8B WNT9A WNT9B XCL1 YWHAG
